Paper: PMC10134263
Source: Rummagene, which extracts columns of genes from supplementary tables. Genes are given as human symbols even where the study used another organism, and not in the table's order.

Column: CAM4-12-8403-s003.docx-0-Gene_name
Caption: a total of 77 proteins (30 down and 47 up) were filtered out (Table **S4**)  Table S4  Click here for additional data file
Genes (75): IMPACT, ZNF740, SH3BP1, DNAH14, RREB1, ATP5IF1, CTSH, ARHGEF17, NIPSNAP1, B4GALT5, TPM2, HECA, ENO2, SLC20A2, CIRSR, BRAF, ZNF597, PABIR1, PHC1, NME2, RIN1, TMED9, PMM1, FNIP1, BCL2L1, TCTN3, POMK, COMMD4, SP4, CTSB, HAUS8, KIF5C, CYCS, NOTO, ZNF14, CLK3, SLC44A1, HERPUD1, RBCK1, COX7A2L, JPH1, ZFP82, LAGE3, ZNF280D, C1orf167, PTP4A2, ELOVL5, SELENOS, NGLY1, PLEKHF2, BTN3A3, YRDC, CRIP2, STRIP2, TRA2A, ECSIT, TOM1L1, CBARP, MAGEC1, KRT19, ZBTB11, TMEM120B, CMTM6, MPZL1, NDUFS6, GMPR, MAPK10, TMSB4X, ANGPTL4, UBE3C, NSA2, BRD9, TK2, ZNF280C, TUBB8

Column: CAM4-12-8403-s004.docx-0-Gene_Name
Caption: 1A. Ten genes with the greatest increase in FPKM values in CRC tissues (Table **S2**)  Table S2  Click here for additional data file
Genes (10): PALM2AKAP2, CDH3, LRRC20, GRIN2D, STC2, ADAMTS2, FOXQ1, PHLDA1, MFAP2, FAM180A

Column: CAM4-12-8403-s006.docx-0-Gene_name
Caption: studies from PubMed, and eight downregulated oncogenes were selected as potential downstream targets (Table **S5**)  Table S5  Click here for additional data file
Genes (8): BRD9, CMTM6, CLK3, RIN1, CTSB, TMED9, TRA2A, MPZL1

Column: CAM4-12-8403-s005.docx-0-Gene_Name
Caption: Master Mix (Q711‐02, Vazyme) was used for amplification using the primers listed in Table **S1**  Table S1  Click here for additional data file
Genes (12): FAM180A, MFAP2, LRRC20, FOXQ1, ADAMTS2, STC2, PALM2AKAP2, PHLDA1, GRIN2D, CLK3, CDH3, ACTB
